Gene lists read by software from the paper's tables and supplementary files (Rummagene). Names were converted to human gene symbols, whatever the organism studied; row order is not kept.

Genes (9): ANKRD55, FAS, IL2RA, IL2RB, RUNX1, STAT4, TYK2, UBE2L3, ZFP36L1
Column: v1.xml-Table_1-Locus

Paper: PMC4838197
